Paper: PMC7260577
Gene lists read by software from the paper's tables and supplementary files (Rummagene). Names were converted to human gene symbols, whatever the organism studied; row order is not kept.

Column: mmc4.docx-0-Supplementary_table_1_13_genes_panel_used_for_the_sequencing_of_tumors
Caption: Supplementary tables
Genes (13): RB1 ERBB2 MAP2K4 MAP3K1 AKT1 FGFR1 NCOR1 ESR1 PIK3CA TP53 PTEN GATA3 CDH1
